Paper: PMC11385244
Gene lists read by software from the paper's tables and supplementary files (Rummagene). Names were converted to human gene symbols, whatever the organism studied; row order is not kept.

Column: tcr-13-08-4354.nxml-Table_1-Gene
Genes (42): SPOCK2, SOS1, STAT1, KCNE3, OR6F1, TREML2, PARD6B, LIPC, ICAM5, CHIT1, TRIM27, LARP4, GAP43, ALDH5A1, GDF6, TENM3, KCNJ16, CRYAB, GCH1, EIF2AK3, CASP2, VTCN1, CATSPERD, PHGDH, HIPK1, RPL23, MSH6, AADAC, PSMD1, LAYN, PSG1, CXCR4, WDR45B, NCOA1, SLAMF7, RNF148, ACSS3, RSL24D1, MRS2, LGR5, TCF15, CAPN13

Column: tcr-13-08-4354.nxml-Table_2-mRNA_expression
Genes (17): TENM3, CHIT1, LAYN, STAT1, RNF148, CAPN13, AADAC, PARD6B, WDR45B, OR6F1, GCH1, SLAMF7, LIPC, CASP2, MSH6, PHGDH, GDF6

Column: tcr-13-08-4354.nxml-Table_3-mRNA_expression
Genes (10): ALDH5A1, ACSS3, MRS2, SPOCK2, TCF15, TREML2, TRIM27, KCNE3, CXCR4, RPL23

Column: tcr-13-08-4354.nxml-Table_4-mRNA_expression
Genes (15): PSMD1, CATSPERD, NCOA1, EIF2AK3, HIPK1, ICAM5, GAP43, RSL24D1, VTCN1, LGR5, CRYAB, SOS1, PSG1, LARP4, KCNJ16
